Paper: PMC12509402 (part 4 of 5)
Gene lists read by software from the paper's tables and supplementary files (Rummagene). Names were converted to human gene symbols, whatever the organism studied; row order is not kept.

Column: 12974_2025_3543_MOESM9_ESM.xlsx-Proliferating-gene
Genes (1138): HNRNPA3, FN3KRP, IDI1, H2AC20, HSBP1, ARL2, PASK, PRKDC, MYBL2, LPGAT1, RBL1, COX8A, MRPL46, SPC24, NAPA, AKR1A1, ST3GAL3, SNRPD3, CGAS, PSMB2, PSMB9, MCM10, PSMG2, COX6B1, TPM4, CSK, NUDT1, LNPK, IMPA2, UQCC2, PHB1, NUP210, SLC11A1, TRIAP1, CD58, PFKP, LCLAT1, BAX, PRELID1, ANP32E, RETREG2, RFC5, SLX1A, CTPS1, MSH2, U2AF1, TGFBR3, PRIM2, NDUFA12, TMX1, CKAP5, MICU2, PDZD11, ETV7, EBP, MAGOH, PSENEN, TOP2A, USP1, NUDC, PFKL, GINS1, ANAPC11, SFMBT1, MRNIP, TMEM214, UBAC1, SNRPD2, RCN2, MMS22L, POT1, SNRNP200, ADCY9, PHLDA3, ATAD2, COX20, CHCHD1, SRGAP2, KNSTRN, SYPL1, VMA21, ZFP91, POLA2, CDC25C, MLEC, SPCS3, KIF4A, RHEB, CWC15, THOC3, TXN, H2AZ1, TPRKB, PSMA6, MPHOSPH9, AKR7A2, PSMD13, OTULIN, NEDD8, SMYD3, CHCHD6, B3GLCT, GPR153, PSMA7, ARHGDIA, CBLB, POLD2, NRM, SLC25A24, NENF, SPTSSA, DIABLO, TBX21, CMAS, PBK, SPCS2, UBE2T, ATR, CRYL1, CMC4, E2F3, NUCB2, CNNM2, TALDO1, HNRNPA2B1, ARPC1B, RPA3, PPM1D, ACYP1, CEP20, CSNK2B, POLR3K, MTHFD2, VEZF1, PSMA3, MRPL13, YWHAQ, MIS18BP1, CKAP2L, ECI1, TXNDC16, CLSPN, CBX5, RAB4A, FLNA, DDX39A, SERPINB6, WDR62, GALK1, RNF168, DCTPP1, HNRNPUL2, PSMD4, GOLIM4, TCF19, CDK1, WRAP53, FADS1, ARL3, BIRC5, PLP2, CYRIB, CDC7, CENPP, VPS29, CHAC2, PTPMT1, HAGH, POLE2, SCN2A, UBE2C, PPP1CA, CIT, PPM1G, LIN52, CLN6, STK3, IKBIP, NDUFB4, RNASEH2C, YWHAH, NCAPD2, KCNAB2, MGST2, TIMM21, E2F4, ADRM1, CD47, ASPM, POLR2K, TMED7, DPYSL2, IQGAP2, DTL, SAE1, GPS2, MANF, PPP1R12B, CNIH4, ATP5F1D, HP1BP3, SH3BP1, HNRNPAB, ARRB2, ZNF672, ADA, HEBP2, MAPRE1, CRIP1, MYO1F, CYC1, YWHAB, NDUFAB1, COPE, KPNB1, ASF1B, ARMC1, DYNLL2, PKM, ZEB2, ATP5F1E, MCMBP, NASP, ENPP4, FBXO5, EME1, CCDC34, ACTB, SSNA1, SETDB2, PRPS2, COX19, CENPA, VIM, ALYREF, ATP5MC3, TAF12, KATNAL1, CHEK2, TPM3, HBQ1, RHOA, SFXN1, NUP107, RBBP7, PLK4, ZNF438, HPSE, DUT, HIVEP3, CEP152, RPS27L, TUBB4B, FOXM1, HOPX, OSTC, EMSY, PSMB6, KIF20B, MID1IP1, SIVA1, CEP57L1, TMEM160, EZH2, ATP5ME, ING5, MTBP, SRSF3, PSIP1, CDKN3, COPS3, RPN2, TAF15, TPI1, GEN1, SMC3, RAD51AP1, SAMD1, HBA1, PCNA, CKS1B, RRM1, IQCB1, BUB1, KLRF1, LIN9, PHF19, RNASE4, TRIM28, DNMT1, CFAP20, CENPE, ERGIC2, GABARAP, FAM111B, KEAP1, SMC2, ITPK1, FANCA, STK39, MRPS5, CENPH, SFI1, TIMP1, RFC1, UBE2E3, E2F8, SH3RF1, SNRNP25, UGP2, ERAL1, WASHC3, ANXA2, BNIP1, MT2A, DAZAP1, MEAF6, ACER3, SUPT16H, MCM5, RFC2, MIS18A, ERH, GTF3C6, TMEM258, ANP32B, SPINK2, MPDU1, ATP5MC1, PGP, CMC2, NCAPH2, GLRX2, ANXA5, CENPX, MYO1G, NDUFV1, HMMR, EEIG2, SCCPDH, GPX4, CENPC, SASS6, NAGK, NEDD1, PMVK, RDX, RFX2, TMEM59, CPD, BRCA2, ATP6V1F, CSTB, PAGR1, NAA38, SMC4, EIF4A3, RAP1GAP2, DCPS, RRP7A, BARD1, ZWILCH, FAM50A, SRBD1, TACC1, CYB561D2, CAPNS1, ENY2, CALM3, NAP1L1, SEM1, SRI, CALM1, KIAA1328, MYO5A, SLBP, MAZ, ING2, HMGN2, KATNBL1, RPA2, GGH, AP1S1, CENPU, DYM, SPATS2L, PHACTR2, NUP155, CLECL1, RMND5B, CENPI, MRPL27, TSPAN2, UBB, PI4K2B, POLA1, TRIOBP, PSME2, ACOT7, NHERF1, INTS7, TCIRG1, CHEK1, ATP1B3, ITGB3BP, AKT1, NDUFA11, RCC2, PPCS, MKI67, CEP128, DLG3, ATL3, SRSF2, RHNO1, SERF2, PTTG1, CCNB2, TRAPPC1, NEIL3, PARK7, LRRC42, SMS, LDHA, NELFE, GNAQ, DTYMK, MACROD1, USP28, SS18L1, ZFYVE21, CD8A, CD74, CENPN, LRR1, KMT5A, EEFSEC, NUSAP1, DAD1, CENPK, PSMA2, BORA, PSMC3, STAG1, LARP7, CDK2AP2, CCNE2, RDM1, TAP1, ORC6, PSMC3IP, ELOB, EIF4EBP1, SNRPD1, HDAC3, CDCA8, ATP5MF, TADA2A, MTCH2, CCDC167, DRAP1, VEGFB, UQCRC1, BAZ1B, BOLA3, SYNE2, CDK19, CDCA5, LDAH, SPC25, GNG5, COPRS, LCP1, JAKMIP2, SH3BGRL3, MRPL34, TP53I13, DPY30, PTCD3, NDUFS8, MESD, MCRIP1, VBP1, RNASEH2A, DNAJC21, GAPDH, SUZ12, POLR2I, NCAPH, TFDP2, DYNC2I2, PTPN22, RRM2, HIRIP3, COX6C, ATP5MG, AGA, PTMA, SETBP1, PSMA5, SLAMF6, FERMT3, RAD21, SPECC1L, EPB41L2, MATK, LRRC8C, ATP5MJ, NFATC2IP, MXD3, CD109, DEK, CEBPB, POLE3, H1-10, MBD2, ALOX5AP, F2R, TMEM97, NEDD4, TK1, NDUFB7, CREBZF, RTTN, RGS3, HSD17B10, PRF1, AURKB, PA2G4, HAUS4, TOP3A, DOCK5, IMMT, RNPS1, SNRPF, SLC16A4, ATP13A3, EFHD2, FBXO22, NSMCE2, DNAJC9, CLIC4, BUB3, SRSF10, CCDC88A, CORO1A, CAPZA1, SMIM3, SLF2, TTF2, SLC1A4, COMTD1, SGO2, HMGB1, EXOSC8, DSN1, SLC25A10, VPS35, ARHGAP33, NDUFS7, COX17, CDKN2C, USP37, CEP85, SNF8, POLD3, NDUFS6, KIF22, DDX46, CCNA2, ARL6IP6, DMAC1, RTN3, ZWINT, TESC, TUBA1B, ACP1, DLD, SNRPA, S100A10, ANXA1, ACOT2, CHRAC1, FKBP1A, BRK1, NDUFA1, RER1, VRK1, UHRF1, AIDA, MYO9A, ENO1, MT1M, MIMS2, VDAC3, ARPC5, PIGF, CALM2, CEP192, RAN, AP2M1, CDCA2, KNL1, DHRS7, KNTC1, CDT1, E2F2, SRRM1, NDUFB10, FAM89A, DHX15, PDCD5, H1-3, CDC34, TIPIN, SGO1, RB1, SPECC1, NCAPD3, DDB2, C2CD3, XRCC6, CIP2A, CANX, STMN1, KIF11, CDK4, DNAI3, RAD51B, SNTB2, ROMO1, CLEC2D, POMP, POC1A, EXO1, NUDT5, MCM8, MCM2, MRPL57, UPF3A, PCYT2, IFI16, ATOX1, POLR2G, CDC6, DSCC1, LSM7, FABP5, ALMS1, DHFR, PPIH, GZMB, SNRPE, SEC11C, HAT1, ST8SIA1, PSMB3, MELK, NDUFC2, SIK2, YEATS4, PKMYT1, STT3A, PDS5B, CX3CR1, PTS, TUBA1A, HDAC1, SAC3D1, KLRK1, CDC45, DPY19L1, BUB1B, MSH6, TMEM154, ITGB1, NCR3, SPN, CDCA4, RNASEH2B, DDX11, OXCT1, SEPTIN11, TRAK2, RPS6KA5, FDPS, LMF2, SEPTIN2, BRI3BP, THOC6, KIF18B, GLCCI1, RAD9A, AP2S1, ERCC6L, ARF6, MRPS27, NKG7, SSRP1, WEE1, BSG, PRDX4, ACTG1, TRIM37, FCHSD2, STIL, NDUFA6, PDE4A, PRIM1, TRAPPC6A, DLGAP5, LMO4, ARPC3, ARL6IP1, PYCARD, HAUS8, HNRNPR, UCP2, SNRPG, FNTA, NSL1, POLQ, NDUFA7, PAXIP1, MCM6, KIFC1, NFIA, FKBP2, MAD2L2, GPR141, RBM17, PARPBP, TUBB, CENPB, ILF2, CISD3, CFAP299, TXNL4A, PDLIM1, THY1, TRNAU1AP, IAH1, NDUFAF3, DONSON, NCAPG2, MEA1, TMSB10, TUBGCP3, GLMN, MRPL20, NSD2, ACAP3, HELLS, TMEM109, RBX1, SQLE, CBFB, SLCO3A1, CLEC12A, LIG1, KIF24, MYL12B, SLC29A1, DBI, SFR1, D2HGDH, FGFBP2, SELENOO, RAD23A, STARD7, ARPC5L, CBX3, IPO9, MAST2, RBM8A, VDAC1, TPR, NCAPG, SPDL1, CDCA3, WWOX, SKA1, MCM7, IFT88, POLR3H, EMD, CEP57, PCBP1, HLTF, XRCC5, FAM111A, XPO1, PHF5A, LMAN2, STRN, VPS45, CIAO2A, BBS7, TOPBP1, TYMS, SLC2A4RG, MAGOHB, MAP4, NDUFB1, CENPM, CKAP2, LSM2, ODC1, NUF2, S100A11, CEP55, UBE2M, SAMD3, KHSRP, ADAM12, RBM15, CKLF, SEPTIN7, PPP3CA, FRY, PPT1, FBXO4, UBL5, PLEKHA5, BLVRB, OSTF1, ELF2, ZW10, PRDX3, PANK2, SPOPL, CLIC5, TPX2, DIAPH3, SLF1, NDC80, TPD52, DPF3, TAGLN2, NDUFA3, AP1M1, TACC3, GZMM, GTSE1, MRPS16, LAGE3, CKS2, NDUFB6, MGMT, LSM3, ESD, PPDPF, PIN1, CENPT, IDH2, COX14, CPAP, SLC25A5, RAD51, UBAP2, ACTR3, MZT1, HNRNPD, TEX30, SUMO2, CDK5RAP2, MACROH2A1, TTC21B, HINT2, FAF1, AKIP1, HSP90AA1, RAD51C, GRK4, GLE1, TRIP13, BRCA1, TMSB15B, UBE2S, RAC2, PSMD2, DERA, CHAF1A, CENPO, STUB1, PRC1, SCLY, MND1, TFDP1, E2F1, DCTN2, ZFYVE28, ACTL6A, GMNN, PLEKHG3, CASP8AP2, C2CD5, UBA2, GLRX3, CBX1, MZT2B, LSM8, DCXR, RPA1, HMGN1, GZMH, THAP5, COX7B, PBRM1, PBX3, ASH2L, FOXD1, RAD50, UBL4A, TMEM14A, PTBP1, NUCKS1, ATP6V0B, TMPO, APOBEC3D, RAB11A, APOBEC3H, RGS9, STIP1, EMP3, H1-5, ATP5IF1, RFC3, AP1S2, COX5A, ERI1, HSPA8, DCTN3, SMC6, ZCCHC9, PPIL1, KLRG1, PSMB1, MTA2, SUMO3, GNAI2, ARHGAP19, THRAP3, ITGB1BP1, LMNB2, FANCL, NDUFB11, RAB27A, POLE4, TTC3, IL7, MSN, RBBP4, KLHDC2, RFWD3, LBR, BCAP29, ABCF1, RANBP1, AP1B1, FANCI, KIF23, SET, HMGB2, ITGB2, NUTF2, MCM4, ZDHHC12, DDOST, BANF1, MYL6, CEP89, TP53, SMC1A, MPC2, RFC4, E2F7, FEN1, WDR76, ANKRD9, RAC1, APOBEC3G, SNRPB, POLH, HJURP, YBX1, PTPA, LAMP3, BRIP1, CMA1, RACGAP1, SLC71A2, AFAP1L2, RBM3, SAR1A, GSTP1, FIBP, MGST3, PARP2, SRP9, PSMD14, CENPF, ESCO2, HPRT1, NAA10, PPP2R2B, UCHL5, BLOC1S5, INIP, SNTB1, GALNT10, JPT1, ZDHHC13, INCENP, MRPS15, POLE, PCLAF, SDF2L1, OPTN, KIF15, ZRANB3, ATAD5, RAD54L, MRPL41, PDE3B, RANGRF, CST7, ASB8, NOP56, IFT25, TPGS2, IER3IP1, HMGA1, TTK, ZGRF1, FSD1L, CNTRL, MCM3, S100A4, FANCC, SSBP4, BOLA2B, PFDN6, TMTC2, RNF144A, RIF1, SLC20A1, LSM6, PPP1R14B, S100PBP, ZCCHC17, BCL7C, P4HB, CD52, PSMA1, HDGF, MGME1, LSM5, DPM2, CLTB, PDLIM7, UQCRQ, NFYB, MASTL, LMNB1, DBNL, LSM4, PRDX1, SKA3, CAP1, CHPT1, CTDSPL2, GLIPR2, NDUFAF8, TMEM14C, PAXX, NDUFB2, H2AX, ATP5F1C, GINS2, GNB2, ORC1, ARHGAP11A, PFN1, CCP110, GMPS, RASGEF1A, SCN1B, LIN54, FOXRED1, CCDC150, WDHD1, RBBP8, APRT, HCST, MTHFD1, PCNT, CENPW, ELAVL1, HNRNPF, APOL5, IL18, UBE2I, RAD18, RRAS, SKA2, RALY, ZNF367, NUP205, RNF167, UBR7, CDKN2D, DNAJC8, AURKAIP1, CPNE4, ACAT2, SRSF9, APMAP, CEP78, ARL2BP, CFL1, HMGXB4, ATP5PF, RABL6, NELFB, ANLN, LGALS3, HTATSF1, CISD2, SHCBP1, GPATCH11, MTFR2, HMGB3, RECQL, CDC25A, ARPC2, ATP5PB, DNA2

Column: 12974_2025_3543_MOESM9_ESM.xlsx-Naïve-cytotoxic-gene
Genes (22): MBLAC2, RFX8, MAML3, XYLT2, PATJ, WDFY2, DOCK1, CERS6, PLCL1, PRDX2, LEF1, SELL, EVA1C, GPHN, NBEA, PARP11, RASGRF2, MIF4GD, P4HTM, OXR1, AFF3, TANC1

Column: 12974_2025_3543_MOESM12_ESM.xlsx-cluster_0-gene
Genes (375): RPS3A, NUCB2, ARPP21, BANF1, TNRC6C, CD96, IDH2, PRKCH, DNAJA1, KIF3A, HSP90AA1, HNRNPD, MED12L, ZAP70, NONO, SNTG2, C9orf78, TSPAN7, SNRPE, SEPTIN1, PSMA3, NASP, IFITM2, SRM, HNRNPM, HSPA1B, CD247, SMYD3, ZNF326, DUT, FAM117B, HDAC4, SIT1, CDCA7, DCTPP1, GRAP2, CCT4, CDH4, MYH10, GPHN, H3-3A, CTSW, SNRPF, DTX1, CACYBP, LSM7, CD40LG, SNRPD1, PSME2, KDM1A, TYMS, CCT7, NDUFAB1, IL32, CD3E, PGK1, HMGN1, U2AF1, EEF1B2, NOP56, ACTG1, NPM1, CNN2, LDHB, ID3, UQCRH, DKC1, KLHL23, RANBP1, PI16, DNAH14, MAP4K4, SLFN5, PSMA6, MZB1, HNRNPA2B1, RPL5, RPL22L1, PCBP3, HHIP, PSME1, RACK1, CMSS1, SMARCA4, CD1E, PABPN1, ZNF428, RPS7, FBL, RPAIN, BACH2, MSI2, NICOL1, HDAC1, SET, SNU13, CORO1A, XRCC5, ACSF3, ABRACL, PNN, EIF3M, RPL10A, TLE5, PSMA4, SIVA1, CHCHD2, IGFBP2, PSMA1, LDHA, GAPDH, PPA1, OCIAD2, MCM5, ATP5F1B, AFF2, MRPL3, RPLP0, ENO1, TIMCC, APEX1, ELOVL5, TERF2IP, CHI3L2, RPL7A, ZNF22, ATP2B4, NEK7, NDUFS5, SH3BP5, PSMB8, PARD3, SSBP2, SNRPD3, STMN1, PHB1, HSPA8, SMARCE1, SH2D1A, CCT3, GNL3, KDM5B, PRKCA, HDAC2, SELL, PUDP, NHP2, ABLIM1, TMEM131L, CCND3, DPF3, MATR3, C12orf57, CCT2, MIF, RHOH, NETO2, ERH, GATA3, UNG, CD226, TRAF3IP3, SSRP1, ALYREF, COX7A2, ZC3H12B, GMDS, NOP58, DTL, SOX4, GINS2, LIMD2, GADD45GIP1, ODC1, HSPD1, TOP2B, LCK, RPS18, PFN1, ITM2A, JPT1, NUCLEOLIN, YWHAQ, SRSF9, PRKDC, PAFAH1B3, MCM7, SEMA4D, SIX6, RBM3, TCP1, RPL24, EVL, RPS19, PSMA5, SEPTIN6, GTPBP4, COX6C, CCDC138, PSMB7, DBN1, RPS17, MYB, MARCKSL1, SNRPB, HNRNPA1, SPTBN1, RBBP4, AFF3, RPL35, DNAJB1, PELI2, MYO7B, CENPV, CD2, FAM133B, BAG3, TFDP2, ZNRF1, GSTP1, RPS2, TOX, SAMD12, EIF4G2, RBM4, MCM3, SMARCC1, GALNT2, ITGA4, RB1, TOP1, TCF7, CCT8, BCL11B, SRSF2, SNRPA1, PRDX2, HDGFL3, ATP5MC1, SSBP1, RPL29, HTATSF1, BCL7A, ADD3, KRT1, RPL6, TESPA1, PMEPA1, ADA, AEBP1, PA2G4, SNRPB2, CCT5, PRPF40A, RPS6, ACAP1, PHF14, PCNA, FNBP1, HES4, PAICS, PPM1G, HIBCH, BICD1, HSPH1, RPS4X, BPTF, RUNX1, CLNS1A, CHORDC1, PPP1R14B, RPL9, ITM2C, GTF3A, HSPA6, NOLC1, THEMIS, HSPE1, SINHCAF, CD3D, RPS3, HSP90AB1, LDLRAD4, RPSA, ATF7IP2, CAMK4, IKZF2, EBNA1BP2, NUDC, LEF1, NDST3, MCM4, SERBP1, PRDX5, PDCD5, CDK6, C1QBP, PSMB2, ETS1, UBTF, SUSD4, CD3G, BAZ1B, KLF12, EIF3I, CD7, PIK3R3, CCDC88C, ZNF195, TSPAN5, SELENOW, HNRNPAB, PTPN7, FUS, EEF1G, RPL7, NME1, LAT, ISG15, ILF2, KIAA1958, NCOR2, BTF3, RNASEH2B, HINT1, SNRPD2, GPATCH4, MACF1, ESYT2, IP6K2, ZEB1, RPIA, SUPT16H, SRPK1, ZRANB2, PRKCQ, SRSF3, BEX1, CASP8, ARHGDIB, MRPL20, ILF3, GXYLT2, EIF5A, DRAP1, RPS15, LIME1, CYFIP2, MAZ, IFITM1, SKAP1, CBX3, C12orf75, MRPL11, RIPOR2, HNRNPA3, BBLN, DIAPH1, MCM6, RPS5, PRMT1, DDIT4, TCF12, HNRNPU, NDUFA12, HNRNPR, FXYD2, PTMA, RAN, LZTFL1, ZC3HAV1, GPR174, CCT6A, HELLS, RPL18A

Column: 12974_2025_3543_MOESM12_ESM.xlsx-cluster_1-gene
Genes (474): KYNU, SH3BGRL3, RTN4, PLD3, MYO1E, HEXB, NIBAN1, LEPROT, HADHA, ATP6V0D1, GNG10, LRPAP1, ACSL1, ICAM1, ARRB2, TRPS1, PLBD1, CTSS, CITED2, HM13, PPARG, HAVCR2, PYCARD, MAFB, SCPEP1, RNASE1, FEZ2, ATP6V0B, CORO1B, SCARB2, GPAT3, MRC1, CPM, CXCL16, GNB4, AQP9, HTRA1, EMILIN2, IER3, RBM47, DOCK4, SGK1, CHIT1, LSP1, LY6E, CALM2, BCL2A1, NDUFB9, CHI3L1, CSTA, SRD5A3, TGFBI, LST1, NPL, CCPG1, NTAN1, CXCL3, ATP6V0E1, EVI2A, OSCAR, GM2A, PPT1, ERP29, CD68, CLEC7A, SNX6, ITGB5, PRXL2A, CAST, SLC7A7, BRI3, SLC8A1, THEMIS2, ENG, PTMS, ZYX, TREM2, CPVL, PRAM1, MFSD12, BCAP31, BASP1, EIF4EBP1, SKAP2, VAT1, JAML, CD37, APLP2, IFNGR2, GSTO1, TNFAIP2, GCHFR, DNASE2, TMSB4X, CREG1, ABCC3, HEBP1, COX5B, SERPINB6, EREG, CD36, SPON2, HCFC1R1, FABP5, HLA-A, IFNGR1, ATP6V1B2, MYDGF, SNX2, CD59, S100A10, CXXC5, GPNMB, DRAM1, CCDC88A, PNRC1, RHOQ, ITGB2, VAMP8, GLA, MMP9, COMT, ZNF385A, CD9, MNDA, SLC1A3, HIF1A, LGALS3, UQCRB, HLA-DPA1, MEIKIN, CRABP2, CD14, IFI30, PTAFR, TFEC, ARPC5, ID2, MAN2B1, GNAI2, HADHB, BTG1, LAMP2, C5AR1, COXFA4L3, ITGAX, CXCL2, GRINA, EVI2B, SLC11A1, CD302, S100A4, CST3, ATOX1, ANPEP, ATP6V0C, CYP51A1, TYROBP, PLXND1, P4HB, CAP1, CLEC12A, FCGRT, S100A9, PEA15, SQSTM1, PSAP, DBI, CD84, APP, LITAF, LAMP1, CA2, TYMP, OGFRL1, CYFIP1, TM4SF19, SIRPA, LIPA, ADAP2, LYN, IL13RA1, ADA2, EFHD2, AP1S2, UCP2, A2M, TMBIM6, IL18, PYGL, MGAT1, AKR1A1, SAT1, ZEB2, NINJ1, TALDO1, TCIRG1, HSD3B7, AGTRAP, PLAUR, PTGR1, SAMHD1, DCSTAMP, ARPC4, AOAH, FERMT3, RNH1, ME1, ECM1, MAF, DMXL2, ACP5, ARHGAP18, SQOR, RNF13, NCF2, ANXA2, PIK3R5, SPI1, CD44, MT-CO1, RHOA, PDXK, CTSL, ANXA1, MS4A7, SASH1, HNMT, TMEM59, CYP27A1, MFSD1, DAB2, APOC1, METRNL, CYBA, RAC1, CD163, CALM3, GPX1, ARPC1B, C19orf38, PTPRE, CSF1R, QKI, SNX10, C1QA, SLAMF8, HCK, JUNB, HLA-DMB, TMBIM4, GLRX, KIAA0930, HLA-DRB1, SAMSN1, CBR1, IFI6, SRGN, USF2, LRMDA, CAPG, CTSB, FBP1, LY96, NFKBIA, CYBB, CDA, RPS27L, CCL3, KLF6, ANXA11, TGOLN2, HLA-C, SPP1, CYSTM1, LRP1, LGALS2, GGTA1, APOE, CD4, PILRA, SERF2, FCER1G, H2AJ, S100A11, GPX4, LPCAT2, RNF130, SH3GLB1, NCEH1, ASAH1, LILRB4, FCHO2, CD86, LTA4H, FABP4, RAB32, CTSA, TBXAS1, C1orf162, RNASEK, ATP6V1F, LMNA, IL10RA, CD81, MYO1F, TMEM14C, OS9, NPC2, CD164, GAA, SH3BGRL, IL1RN, TNFRSF1B, IGSF6, CCL4, LACTB, PLIN2, EPB41L3, NOP10, PMFBP1, SDCBP, CEBPB, CSTB, GLIPR1, OAZ1, CD151, ITGAM, PLEKHO1, FTH1, MARCHF1, C3AR1, CEBPD, TSPO, CTSH, SERPINB1, GALM, SPARC, S100A6, NUCB1, PIK3AP1, HLA-B, TNFSF13B, ASPH, ACAA2, ALCAM, FCGR2A, LYZ, LAMTOR1, BLVRB, MDH1, TXNIP, DRAM2, SYNGR2, CALR, RNASE6, SLC31A2, ARL6IP5, LAPTM4A, REEP5, MRAS, FCGR1A, MDFIC, RAC2, SHTN1, SLC15A3, MGST1, FKBP15, CTSD, CYP1B1, CHCHD10, NAGK, ATP6AP2, SOD2, ATP6V1D, HLA-E, PBDC1, GSN, HLA-DMA, LAPTM5, DHRS9, RAB13, RGCC, ANXA5, LPL, MSR1, JAKMIP2, PTPRJ, AHNAK, VEGFB, TIMP2, ARPC3, MITF, CD52, POLD4, SLC16A3, ITM2B, GABARAP, AIF1, FTL, FUOM, SELENOP, BLOC1S1, CD63, VASP, IL1B, ALDH2, SCAMP2, MS4A4A, ABCA1, SYK, ATP6AP1, TNFSF12, TMEM219, EMP1, GNS, FPR3, CPQ, TPP1, TLN1, GRN, RAB31, SDC2, LIMS1, IQGAP1, RNASET2, LGALS1, VSIG4, RRAS, NRP1, ATP8B4, TMED9, RAP2B, TSPAN4, M6PR, PCK2, GLUL, TKT, DUSP23, VIM, HMOX1, CCR1, CTSZ, FGD4, MGST3, MPP1, FDX1, HCST, MATK, FGR, PLA2G7, B2M, PRDM1, LY86, NENF, C1orf54, PTPN12, GLIPR2, NFE2L2, BHLHE41, ATP1B1, MARCKS, PLXDC2, IGFLR1, PTX3, CARD16, AP2S1, GSAP, FXYD5, HLA-F, PRDX1, FUCA1, PLEK, TNS3

Column: 12974_2025_3543_MOESM12_ESM.xlsx-cluster_2-gene
Genes (518): DBF4, UQCRQ, COA1, ASF1B, SPC24, PSMA3, SCMH1, TUBA1B, SPC25, BLM, FEN1, KIF14, PSMB7, PSMB3, CEP57, BUB1B, NDC80, HMMR, HJURP, HSPE1, TIMM10, PSAT1, DTX1, JPT1, TOP2A, LBR, AURKB, CTCF, NUP107, SIT1, RPL22L1, TM7SF3, CD3E, IFT25, ARPP21, BIRC5, IGFBP2, MIF, CD7, MCM3, ZWINT, GALNT2, DYNC2I2, RBBP8, SNRPD3, SOD1, H3C2, FXYD2, CHAF1A, GMNN, CCT7, SKA2, UFD1, STIP1, CCT5, PCBP2, KLHL23, RPA3, SRSF9, MYBL2, NCAPD3, XRCC6, RPS6, FBXO5, ILF3, CCT6A, DNMT1, SPTBN1, LMNB1, STK39, CBX5, PCNA, DDX39A, CDK1, SUMO2, HAUS1, TCF7, HDAC1, NME1, PRKDC, NONO, CEP97, RAN, CDCA8, PSMA5, TMEM106C, LSM4, MRPL11, SEPTIN1, ANLN, MND1, TPRKB, H2AX, IDH2, ELOVL5, NCAPG2, TACC3, HLTF, SSBP2, NUCKS1, SELENOW, DNAJC9, CHEK1, HMGB3, HTATSF1, C12orf75, CHI3L2, CCNA2, H2AZ2, CENPN, DHFR, CORO1A, TTK, MZB1, CCP110, FAM111B, CCT4, HSPA1B, ZEB1, MZT2B, PSME1, ELP5, COX7A2, NUCB2, TFDP2, GTF3A, ATAD5, LSM3, LDHA, MPHOSPH9, DNAJA1, CKS2, SYNE2, MCM10, CD1E, RAD23A, CDCA7, E2F8, CRIP1, HSP90AA1, SNRPD2, SNRPC, DUT, CSNK2B, RBM3, TOX, NHP2, SLC25A5, HNRNPA1, HP1BP3, CDH4, USP14, GTSE1, RPS17, SUPT16H, ZNF22, CDC20, ANP32B, SMC4, MZT2A, VRK1, ATP2A3, KIF20B, SHCBP1, BRCA1, PGAM1, PSMA6, RUNX1, CKAP2, KIF4A, KIF23, PCLAF, FANCD2, CENPM, CENPF, SNRPB, SOX4, SRP9, PPIH, BUB3, NDST3, SRSF2, CENPK, FDPS, TOPBP1, ERH, UBB, KIF18A, RPAIN, KPNB1, HMGB2, KHDRBS1, ILF2, FAM111A, SGO2, ACP1, ASPM, MZT1, FBL, HSPD1, YWHAQ, PSIP1, TMEM131L, PRMT1, HMGN2, CEP55, PAFAH1B3, HNRNPD, MAGOH, KIF22, CD3G, MCM4, RPS5, SNRPA1, PBK, MELK, BICD1, KNL1, WWOX, PRDX2, RNASEH2B, SGO1, DEPDC1B, CCND3, SNRPF, CENPH, BARD1, H3C4, NEXMIF, PIK3R3, DLGAP5, MSI2, TLE5, POLQ, NDUFS5, FAM133B, DIAPH3, NETO2, SKA3, CEP78, H1-2, KIF15, LSM5, ITGB3BP, EEF1B2, MAP4K4, EIF5A, RFX8, ACSF3, PMEPA1, CDCA2, PRC1, HDGFL3, CENPP, MCM7, HNRNPA3, OCIAD2, H4C3, CBX3, PPIA, KLF12, TASP1, SMARCA4, ECT2, SSRP1, PRR11, LCK, FANCA, LSM7, AHSA1, CD3D, ZNF428, WDHD1, KPNA2, HMGB1, BRIP1, ARHGDIB, NUDC, CDK5RAP2, EIF3M, HNRNPR, SMC1B, NAE1, MKI67, ITM2A, CDCA5, PSMB4, BEX1, LDHB, LZTFL1, RNPS1, KIFC1, ADA, NAA38, CCT2, SNRPE, COX6C, MATR3, CCT3, SF3B2, HDAC4, HMGA1, SRSF3, MIS18A, HNRNPAB, DNA2, CENPW, CENPE, MRPL51, H2AC11, CACYBP, RRM1, LDLRAD4, ATAD2, NCAPG, PTMA, RAD21, HNRNPA0, NEIL3, MAD2L1, PA2G4, NCAPH, CDKN2D, CIT, SEPTIN6, MAGOHB, U2AF1, SH2D1A, HNRNPA2B1, GSTP1, KRR1, CKAP2L, CCDC34, NUTF2, PSMC3, PFN1, ATP5MC1, TYMS, SIVA1, NUF2, MXD3, CDC25C, NSD2, CIP2A, RFC5, ZNRF1, PAICS, MAD2L2, H1-5, PIN1, TCP1, ANP32E, RBBP4, SMC2, CKAP5, RB1, UBE2C, IGLL1, LSM2, NASP, IFI16, BRCA2, CHCHD2, RBM8A, RFC4, PSMA1, WDR76, BUB1, NUDT1, MMS22L, KIF2C, RPS7, FOXM1, CDK6, BAZ1B, NUCLEOLIN, CDC45, HIRIP3, CDKN3, ACOT7, SMARCE1, PPA1, PNN, DTYMK, PDLIM1, PARD3, EXOSC9, BEX3, NDUFA12, H1-3, PTGES3, SUZ12, TTF1, H1-4, PPM1G, ITGA4, ARHGAP11A, MYB, RBMX, CKLF, E2F7, SRPK1, UBE2S, DTL, SNRPG, SNRPD1, MYO7B, NCAPD2, CCNB1, RTKN2, CBX1, HINT1, CEP135, SYCP2, FIRRM, PRIM1, CENPV, CENPU, NUSAP1, INCENP, H3-3A, BCL7A, IKZF2, CARHSP1, SNRNP25, TUBB4B, EXO1, TPX2, MRPL57, PSMC5, RFC3, TUBB, PRKCA, CCDC138, PSMB2, HSP90AB1, RPLP0, TSPAN7, UBE2T, TROAP, GAPDH, CEP152, ESCO2, USP1, RANBP1, RRM2, HMGN1, CLSPN, TMPO, C1QBP, TNRC6C, PARP1, CKS1B, STMN1, PLCB1, CCT8, LIG1, SAE1, RPS19, ACTG1, CDT1, ZC3H12B, PSMA2, ENO1, BCL11B, GXYLT2, HELLS, ORC6, COX6A1, EZH2, NUDT8, MAZ, UQCRH, PTTG1, HHIP, H2AC20, SRSF10, MED12L, DDX46, C12orf57, XRCC5, KIF18B, SMC1A, RUVBL2, CCNB2, BANF1, H2AZ1, SET, RPS15, RAD51AP1, SIX6, KIF11, MARCKSL1, TAF15, SMARCC1, MYH10, RPS21, RPSA, HES4, PHB1, C21orf58, STIL, NOP56, DEK, CDC6, RPS2, ATF4, ALYREF, FAF1, FANCI, LAGE3, LEF1, POLD2, RPS3, PSMA4, STOML2, PSME2, RPL39L

Column: 12974_2025_3543_MOESM12_ESM.xlsx-cluster_3-gene
Genes (412): RAP2B, TNFSF13B, GNG10, SLC3A2, SDC4, PDE4D, ZEB2, NAGK, STX7, CCPG1, CD163, ARL8B, CTSA, ADAP2, IGSF6, MS4A7, PEPD, FTH1, LAMTOR1, FNDC3A, CCL4, CXCL1, PLAU, RARRES1, LGALS3, GSDME, SWAP70, PCBP1, CCL3, C3AR1, TMBIM4, GPNMB, P2RX4, EVA1B, AIF1, METRNL, GRINA, MS4A6A, CSTB, MGLL, FCGRT, FCGR1A, ATP6V0B, LAMP1, EPB41L3, HLA-DPB1, CD59, RNF130, SAMHD1, ATF3, EMP1, CAPG, AP1S2, RGL1, CCL8, NOP10, HEXB, ID2, GNPTG, HLA-DRA, TSPAN4, SMS, EVI2B, PNRC1, SNCA, CAST, IER3, HLA-B, GABARAP, DUSP2, MPP1, MAF, SOD2, RPL12, C1QC, HS3ST2, ZFP36, CARD16, LAMP2, PGLS, RNASEK, P2RX7, ADA2, PTPRE, VAT1, ANXA4, KYNU, CXCL3, C5AR1, ALDH2, CCL4L2, KCTD12, NUPR1, IGFLR1, DPP7, HMOX1, VAMP8, TNFRSF1B, MX1, SERPINB6, SERPINF1, CTSD, FXYD5, FTL, CMKLR1, NENF, SERPINB1, TLR2, NFKBIZ, GPX4, ARPC3, TMEM138, CTSK, ICAM1, C2, NINJ1, ATP6AP1, TMEM176B, TCN2, PLD3, TIMP2, SDCBP, DDIT3, PLAUR, CDC42EP3, ZFYVE16, WWP1, SCPEP1, SEC11A, SDS, CTSZ, LRPAP1, GGTA1, BASP1, IFI30, JAKMIP2, IL1B, PDE4B, ATP6V1C1, LILRB5, IFITM3, RPS27L, RNF13, PHACTR1, SQSTM1, HPS1, PHLDA1, RAB42, TCEAL4, IQGAP2, S100A10, BNC2, RNH1, LY86, HLA-DPA1, HCK, SNX2, KLF10, LACC1, CTSL, S100A4, CD48, RPS28, ANXA2, CREG1, TMEM14C, DNASE2, ATP6V0C, PRDM1, GLUL, TNFAIP2, SEPHS2, EGR2, CYBB, GPR183, NPC2, CPVL, PLA2G7, AHNAK, NFKB1, FABP3, LAPTM4A, LYSET, LGALS1, NRP2, ANXA5, RAB20, FXYD6, CYB561A3, LILRA2, GDF15, ARPC5, ASAH1, DOCK4, CTSC, FMN1, MYO5A, SPI1, OTOA, UNC93B1, RAC1, HIF1A, MCTP1, BRI3, RRAGD, STARD13, HLA-E, CEBPD, AFF1, ATP6V0E1, FCER1G, VEGFB, CD83, EPSTI1, CMTM7, EMILIN2, CD81, HEXA, BST2, CSTA, ERP29, CLEC7A, MPEG1, SLC9A9, SERINC2, BLVRB, SMIM30, JUNB, PIM3, GLMP, NPL, KCNJ5, CALM2, HLA-DMB, ACP5, PTTG1IP, CD68, RGS10, HIVEP1, TOR3A, TNFRSF14, SPIRE1, RHOQ, MGAT1, TRAPPC5, CCL3L3, EGR1, CFD, PLIN2, RNASET2, DUSP1, NAMPT, RASGEF1B, LILRB4, BHLHE40, WTAP, NOTCH2, MFSD1, PMP22, CTSS, FCHO2, MEF2C, EIF4EBP1, CCR1, PLPP3, CYP27A1, NFKBIA, CXCL2, H1-0, ABHD12, SGK1, ITM2B, RNASE6, CTSH, ST3GAL1, REEP5, DAB2, USF2, TGFBI, TPP1, ALKBH7, ATP6V1F, GRN, B3GNT2, S100A6, RDX, MARCKS, NFE2L2, CYBA, CYFIP1, KLF6, ATP6V0D1, CD9, LEPROT, SELENOP, CD14, GOLIM4, SLC37A2, PDIA6, LY96, MRC1, MARCO, HAMP, IRF8, NCF4, DBI, CD302, OGFRL1, FPR3, SAT1, SRGN, TMBIM6, ARHGAP24, GAS2L3, TNFSF13, PRCP, ATOX1, MAFB, DRAM1, TLR4, TYROBP, FOS, CST3, EVI2A, LITAF, PID1, SIRPA, LY9, IER2, APOE, ALDH1A1, IRAK3, RNASE1, ARHGAP18, LGMN, CXCL8, CCL2, MS4A4A, ATP5F1E, TOMM7, AHR, PLSCR1, SLC25A6, RAB32, RAB13, FCGR2B, S100A11, FUCA1, C1QB, TIMP1, ATP2B1, CTSB, C1QA, PSAP, CASP4, PABPC4, FGL2, PYCARD, NTAN1, HLA-F, LYN, HLA-C, NCF2, CHCHD10, TYMP, VIM, DUSP23, HLA-DRB1, CD84, SERPINA1, BTG2, FCGR2A, ATP6V1B2, HLA-A, CEBPB, TPT1, EMP3, COLEC12, CRTAP, DNAJC15, IL1R1, APOC1, SIGLEC1, CD74, CD63, CD4, EIF1, CD86, PABPC1, HLA-DQB1, MXD1, CASP1, PLEK, FCN1, IFNGR2, LRP1, GNPDA1, GPX1, M6PR, HLA-DMA, RIPK2, ZFP36L1, FOLR2, TSPO, CD37, MAN2B1, HEBP1, HLA-DQA1, LCP2, B2M, SH3BGRL, SLC15A3

Column: 12974_2025_3543_MOESM12_ESM.xlsx-cluster_4-gene
Genes (648): RAB10, MGLL, DST, LONRF3, ALPK1, TENT2, SLC25A24, ELF1, KDM2A, DOCK10, MBNL1, TBC1D9, SIRPA, WDR7, MED13L, ZCCHC2, PAN3, DRAM1, WASL, DIP2B, ITGAM, P2RX7, FHIT, VPS13B, RAB31, GPC4, SERTAD2, REL, RNPC3, RNF144B, ATP6V0D2, GALNT7, AAK1, DDX60L, KIAA0930, PIK3CB, KIAA0232, USP15, STX4, HCK, CHD9, NRP2, PIK3AP1, FBXL17, IGF2R, MAPKAP1, SDCCAG8, SAMD4A, AVL9, ABL1, PTK2, CDCP1, MEIKIN, DENND1A, SPIRE1, AHI1, ZFX, RAD51B, RASGEF1B, ANKRD12, SSH2, FCHO2, KCNK13, OSBPL8, USP34, CYP27A1, RSRC1, ZFAND3, APBB2, CPEB4, RNF111, SLC25A13, ASH1L, ZMYND8, SLC11A1, CHM, GNA12, SPRED1, ZC3H12C, ATXN1, RAP1A, PHC2, FDX1, NABP1, CMIP, NEDD9, KIF13A, SLC6A6, MEGF9, MCM9, AFAP1L1, FER, KCP, BRD10, TM4SF19, NFKB1, SDC2, CPEB2, MYO1E, CD109, OSBPL3, VCL, RIN3, PLXDC2, MAML2, HIVEP1, KIF1B, RABGAP1L, GPATCH2L, ST18, TULP4, CTBP2, XYLT1, ASPH, GCNT2, RBM47, ABL2, SUMF1, NOTCH2, ELF2, PSEN1, PHF21A, WSB1, USP12, SEC24D, NFAT5, TSC22D2, USO1, LRMDA, ATG7, HDAC9, WDFY4, MEF2A, SBF2, ITGA3, CTNND1, PPP3CA, ARID5B, RAPGEF2, RABGAP1, PLD1, ARHGAP31, TTL, ZFC3H1, SETD5, TBC1D12, AFF4, SCARB1, TNFAIP2, PDE4DIP, SLAMF7, KCNAB2, CHST15, MYO1D, FOXO3, ATP9B, DOCK1, UBR5, NCOA1, OSBPL1A, PSTPIP2, HS2ST1, ITSN2, LRP1, ZNF516, DNM3, TET3, ACYP2, PLEKHM2, ANO5, CYBB, PHACTR2, MAP3K2, POLR2J3, FCHSD2, UGGT2, LCP2, ARHGEF11, COMMD10, ZFYVE16, FAM20C, PPM1B, CYRIB, GAS7, TAOK3, CD36, ENTPD1, SUSD6, HECTD1, FBXO34, CAMSAP2, SEMA3C, DENND4C, CCDC88A, CCSER2, GAB2, PLEKHM3, TIMP3, IRAK3, SLC1A3, NHSL1, B4GALT1, KLHL6, FBXW11, ALCAM, ZNF407, NSMCE2, UVRAG, GRK3, STX7, ETV6, TNIK, NCOA3, TPRG1, SYK, SLC49A4, TRAPPC9, BCL2L1, ARSB, TRAF3, DENND1B, NCEH1, BMP2K, RAPGEF1, MSRA, USP32, SRGAP1, EPB41L2, CYFIP1, PRAM1, MDFIC, CEP170, BCAT1, RAB7A, ANKRD36C, UTRN, ATP2B1, PRKAG2, ATP13A3, ITFG1, NCOA2, IL17RA, CLOCK, PTPRJ, AOAH, CORO1C, TBC1D5, L3MBTL4, PALLD, FNIP1, ARHGAP10, ME1, CHST11, PLXNC1, ARHGAP25, PRKCE, DENND4A, ACTN1, CTDSPL, MAML3, ABI1, DMXL1, BTRC, PPARG, MREG, SHTN1, CNTLN, DNAJC5, CDK14, ACER3, ZNF638, GAS2L3, CDK19, NPC1, ATP6V1H, BIRC6, AQP9, IRAK2, TMTC2, SNX29, CD58, AFTPH, AMPD3, ARHGAP22, SH3RF3, LYST, MON2, ACAP2, RERE, DAB2, PER3, HERC1, TDRD3, FMNL2, ATP6V0A1, MYO9B, FARP1, SMURF1, DOCK5, ZZEF1, ATXN7, ANKRD17, SLC12A6, CFLAR, N4BP1, ITGB5, MSR1, PSD3, FAM120B, RHOQ, SPIDR, GPRIN3, EPB41L1, HERC4, ZNF438, KMT2C, PPP3CC, RAB7B, PLXND1, ASAP1, ADK, RFTN1, FGD4, MBP, ARHGAP15, KYNU, SPRED2, PIAS1, LIMS1, PLA2G7, PRKCD, LPL, CPPED1, TBC1D8, SLC26A11, MAP4K3, MAP2K4, GPAT3, DCSTAMP, MCTP1, DPYD, SOS1, COP1, MICU1, MMP9, UTY, NCOA7, SIK3, MTAP, RAB1A, TBC1D2, ACSL1, LIMK1, LCOR, RIC1, TET2, CHN2, ADGRE2, ITPR2, FGR, IL6R, TBC1D1, AMZ1, RABGEF1, JAZF1, TLR1, CD44, STARD13, TMCC1, THRB, TFEC, EVI5, ARID1B, FMN1, ELL2, LRCH1, PLEKHA2, N4BP2L2, ABCA1, ITGAX, LIPA, LITAF, FNDC3A, RNF19A, BTBD9, RBM6, MCU, RAPH1, PCYT1A, KCNE1, WDFY3, PEX14, FLRT2, TMEM164, PHC3, ZSWIM6, MITF, CSGALNACT2, NRP1, ATP8B4, ASXL2, STK10, ATF7IP, ERC1, ST3GAL6, SNX9, CDC42BPB, LPP, CDK17, VPS8, FBXO11, TPK1, EEA1, ARHGAP26, PRP4K, PDE4D, SP3, SGK3, RASA1, RASAL2, EPS8, INO80D, VWA8, TTC17, CERT1, AKAP13, ZNF589, CAMK2D, SEPTIN9, ROCK1, PRKCB, WDFY1, EXOC4, KLHL5, MFHAS1, KMO, MGST1, MANBA, ARAP2, YTHDF3, BCAR3, HK2, QKI, SPOCD1, MAP3K20, CDH23, RGS12, ITPKB, TUBB6, ACSS2, ZNF385D, PIK3R5, AFF1, P4HA1, FBXO42, IGF1R, PTPN12, TNS3, ZMIZ1, ARHGAP18, SSH1, PTPRM, EML4, TANK, ZEB2, SLC39A11, SLC23A2, TSC22D1, GNA13, ATXN7L1, MYO5A, CHFR, DOCK2, DOCK3, SNX24, PDGFC, GNAQ, CD83, CPNE8, SLC9A7, JARID2, ATP1B1, TRAK1, DAPK1, SLC28A3, RNF13, RUFY3, AGO3, PCCA, CNIH3, CPQ, DMXL2, SLC4A8, ZNF710, DGKH, RBMS1, CHIT1, NF1, NPL, CPM, TEX2, TMEM165, CDK8, MYO1F, STAT1, TBC1D22A, DIAPH2, RPS6KA2, SH2B3, FGD6, OSBP2, MOB3B, MAP3K5, KMT2E, BAZ2B, JAKMIP2, ULK4, ITCH, ZNF609, MGAT5, STX8, ELMO1, ABCC3, DOCK8, HTT, SLC29A3, TTC39B, TCF25, TTC28, EYA3, GSN, SFMBT2, VPS13C, FNIP2, NT5C2, SASH1, THADA, GBE1, RASGRP3, MBD5, FRS2, DYNLT2B, ARB2A, SNTB1, CLIP4, ABCC5, ARL15, TRPS1, CD276, GSAP, DOCK4, MARK3, RGS20, TAB2, ZNF804A, NEK6, HPCAL1, LYN, RAP1GDS1, FNDC3B, SPSB1, CDYL, RIN2, AP3B1, B4GALT5, TCIRG1, PDE3B, ANKRD44, PDE8A, TRERF1, CSF1, RDX, KCTD7, CBLB, ATP6V1A, LRCH3, NR1H3, NUMB, VAC14, PPARGC1B, RAB20, ZFYVE26, NFE2L2, ZFHX3, FRMD4A, MYOF, ATP11A, NR3C1, FRMD4B, BACH1, MARCHF1, PICALM, TANC2, MKNK1, TRIO, ST3GAL5, VPS41, FAM222B, SLC38A6, DOP1B, ARRB1, AGPAT4, SLC8A1, EIF4G3, GPD2, SKAP2, CYTH1, SPAG9, ABR, LARP4B, RPS6KA3, TAOK1, TBXAS1, TOM1, DOT1L, CAB39, RAB6A, VTI1A, SLC22A15, ATP11B, CBL, ME3, LRRK1, CLIC4, DNAAF9, GPCPD1, JMJD1C, DTNA, ARHGEF3, TOM1L2, RREB1, UBE2E2, ERBIN, CELF1, NIBAN1, PARP8, TMEM63A, MAPK14, HIPK2, SGMS1, PBX3, EMP1, ATRN, JAK2, PAM, TMEM117, PDLIM5, CLTC

Column: 12974_2025_3543_MOESM12_ESM.xlsx-cluster_5-gene
Genes (21): CCL3, CCL3L3, LGALS3, IFI30, CCL4, IER3, GPNMB, PLAU, HS3ST2, CXCL8, RNASE1, MARCKS, NAMPT, CCL4L2, NUPR1, CCL2, LGMN, CFD, CTSZ, CXCL2, PSAP

Column: 12974_2025_3543_MOESM12_ESM.xlsx-cluster_6-gene
Genes (109): SUPT3H, EXT1, LDLRAD4, ATP1A1, MT-ND4L, GCH1, EZH2, KNL1, MKI67, MT-ND4, MMS22L, SMG6, ARPP21, CSPP1, RB1, MACF1, CNNM2, GMDS, HDAC4, PRKDC, CCDC171, BCL11B, CLSPN, HSPA6, NUSAP1, HELLS, RRM2, HEXIM1, MDN1, SYNE2, GALNT2, PARD3, LDLR, MYO7B, CENPP, NSD2, BRD8, MED29, HSP90AA1, HSPH1, GNAQ, MSI2, TOX, INTS6, WWOX, BRIP1, NOM1, SMYD3, PRKCA, TET1, NCAPG2, VAV3, MT-CO2, NAA16, CRY1, H1-5, NEK7, GRK3, KANSL1, HMGCS1, ANKRD36C, USPL1, TCF12, MT-CYB, DIAPH3, TMEM131L, RUNX1, DNAJB1, MT-ND2, CENPF, ACACA, HSPA1B, JUN, KDM4B, LEF1, ATAD2, KLF12, SUGP2, MT-ATP6, FAF1, AMD1, TLE4, SLC12A2, FANCI, ZEB1, SLC25A25, UHRF2, CDH4, SLC38A2, H2AC6, UAP1, MED12L, IKZF2, CEP192, CDK6, PLCG2, ANKRD36, MPRIP, PHF14, SOX4, NARF, SSBP2, ATAD5, TCF20, CEP295, FAM133B, PPME1, MT-CO3, TMEM135
